Paper: PMC5035606
Gene lists read by software from the paper's tables and supplementary files (Rummagene). Names were converted to human gene symbols, whatever the organism studied; row order is not kept.

Column: v1.xml-Table_3-CAR_target_1
Genes (7): ROR1, PROM1, TNFRSF17, CD33, SDC1, FAP, L1CAM

Column: v1.xml-Table_3-CAR_target
Genes (7): ERBB2, MUC1, CD22, GPC3, TNFRSF8, IL3RA, CD19
